Paper: PMC6491842
Source: Rummagene, which extracts columns of genes from supplementary tables. Genes are given as human symbols even where the study used another organism, and not in the table's order.

Column: fnins-13-00392.nxml--Up-regulated
Caption: up- and down- regulated genes sorted by the TukeyHSD adjusted p-values are outlined in **Table 4**  Top 25 up- and down-regulated genes in Alzheimer's disease compared to healthy controlsGeneRPA3NME1LSM3MRPL3PTRH2RGS7GLRXRPH3ABEX4COX7BNRN1PPEF1PCSK1ENY2CD200NRXN3GTF2BMRPS18CNCALDC11orf1DCTN6SEM1APOOCCNHRAD51C
Genes (24): ABCA1 AEBP1 AHNAK ARHGEF40 CXCR4 DDR2 DRC11 ERBIN GFAP GNG12 HIPK2 HVCN1 ITPKB KANK1 KLF2 KLF4 LDLRAD3 LPP NOTCH1 NOTCH2 POU3F2 PRELP SLC6A12 SLC7A2

Column: fnins-13-00392.nxml--Unnamed_2
Genes (25): APOO BEX4 CCNH CD200 CFAP68 COX7B DCTN6 ENY2 GLRX GTF2B LSM3 MRPL3 MRPS18C NCALD NME1 NRN1 NRXN3 PCSK1 PPEF1 PTRH2 RAD51C RGS7 RPA3 RPH3A SEM1
